Paper: PMC11974055
Gene lists read by software from the paper's tables and supplementary files (Rummagene). Names were converted to human gene symbols, whatever the organism studied; row order is not kept.

Column: 12864_2025_11543_MOESM4_ESM.docx-0-Gene_Name
Genes (19): CCND1 CDH8 CDK1 DCT FGF12 GAPDH IL18R1 MC1R MITF MLPH MTMR7 PCNA RASD1 SEMA5A SLC46A3 TRPM8 TYR TYRP1 VIP
